Paper: PMC11188211
Source: Rummagene, which extracts columns of genes from supplementary tables. Genes are given as human symbols even where the study used another organism, and not in the table's order.

Column: 12917_2024_Article_4102.nxml-Table_1-Gene_ID
Genes (11): YWHAZ, CDK4, GAPDH, SDHA, RPL19, STX5, CDK2, HMBS, TBP, CDK1, PPIA
